Gene lists read by software from the paper's tables and supplementary files (Rummagene). Names were converted to human gene symbols, whatever the organism studied; row order is not kept.

Genes (6): PMVK, GAPDH, BATF, PSMD8, TCTA, TINF2
Column: Table1.docx-0-Gene_Human

Paper: PMC11769954
